Source: Rummagene, which extracts columns of genes from supplementary tables. Genes are given as human symbols even where the study used another organism, and not in the table's order.

Genes (9): APEX1, CAT, GAPDH, GPX1, MPG, OGG1, PPIC, SOD2, TDG
Column: ijms-26-02381.nxml-Table_1-Gene

Paper: PMC11942221
